Paper: PMC8508280
Source: Rummagene, which extracts columns of genes from supplementary tables. Genes are given as human symbols even where the study used another organism, and not in the table's order.

Column: cancers-13-04782.nxml--gRNA_Target
Caption: project (n = 566, UCSC cancer genomics browser (xenabrowser.net), accessed on 4 October 2019; **Table 3**  Log2(RSEM+1) values from TCGA Head and Neck Cancer cohort (n = 566) were retrieved from the UCSC cancer genomics browser (xenabrowser.net)gRNAs enriched in PDL1lowUIMC1KLHL30C1orf116SLC2A6TLR2KIDINS220COMPSTAB1NFYBgRNAs enriched in PDL1highFAT2SCGB3A1RAPGEF3AP2A1TRIM49TLR and IFNγ pathway genesJAK2TLR1TLR3TLR4TLR5TLR6TLR7TLR8TLR9TLR10MYD88RELA
Genes (30): AP2A1, BRF2, CARNS1, CHST2, FAT2, FIGLA, GARIN6, GLS, GNA13, ITPRID1, IZUMO3, KCNIP2, KLHL30, LMNB2, MCL1, NF2, P2RY2, POGLUT1, RAPGEF3, RBBP8, SCGB3A1, SEMA6C, SLC35F3, SLC5A8, SPHK1, TASL, TRIM49, TTC5, ZDHHC24, ZNF37A

Column: cancers-13-04782.nxml--Gene_Set
Genes (26): AP2A1, C1orf116, COMP, FAT2, JAK2, KIDINS220, KLHL30, MYD88, NFYB, RAPGEF3, RELA, SCGB3A1, SLC2A6, STAB1, TLR1, TLR10, TLR2, TLR3, TLR4, TLR5, TLR6, TLR7, TLR8, TLR9, TRIM49, UIMC1
